Paper: PMC7332712
Gene lists read by software from the paper's tables and supplementary files (Rummagene). Names were converted to human gene symbols, whatever the organism studied; row order is not kept.

Column: Table_2.xlsx-Sheet1-Supplemental_Table_2_Primers_used_for_quantitative_polymerase_chain_reaction_analysis
Caption: Green Supermix (172-5271; Bio-Rad Laboratories, Hercules, CA, United States) and specific primers for qRT-PCR (**Supplementary Table S2**)  Click here for additional data file
Genes (23): FOXA2, RPL32, SOX2, DDC, SLC17A7, SLC1A3, MBP, OLIG2, TLE4, OTX2, NR4A2, ASCL1, OTX1, CORIN, PITX3, EN1, SLC6A3, MAP2, LMX1A, EN2, TH, SOX6, CALB1

Column: Table_11.xlsx-Sheet1-Supplemental_Table_11_Differentially_expressed_genes_selective_in_hCOs_in_RNA-seq_analysis
Caption: selectively regulated in the hBSOs (Supplementary Table S10) and 215 DEGs in the hCOs (**Supplementary Table S11**)  Click here for additional data file
Genes (195): APOA1, PKHD1L1, CRHBP, AMBN, SI, MEIS1, INS-IGF2, RELN, SERPINE3, HOXB8, HOXA11, NR2E1, IPO4, NEUROD6, ITIH2, A1CF, ESAM, AGTR1, HOPX, SERPIND1, PITX1, GATA5, CD300E, VTN, SVEP1, ACSL5, MTTP, BRINP3, EOMES, TBR1, HAND2, FMO1, PAPPA, ADGRF5, AKR1B10, HOXB4, USP9Y, TCF21, HOXC4, KANK4, C1QTNF7, TNFRSF11A, SOX17, RBP2, THBD, SERPINC1, FRZB, LOXL4, SLC40A1, FOXF1, RGS13, PLVAP, GSTA1, PUS7L, FIBIN, HOXC6, PLG, CHCHD10, FGA, MPO, HAND1, HOXC5, DKK2, HOXA9, SLCO2B1, ALB, AFP, CDX2, AHNAK, MPPED1, NPR3, HNF4A, KRT16, ALPK2, RPS4Y1, GJB1, FOXG1, ANKRD1, FABP1, KRT24, MFAP4, HOXB7, AGT, HLA-A, HBE1, ZFPM2, ANXA8, POSTN, FETUB, HSPB7, SGCG, EPHA5, PRDM12, IHH, KLB, OSR1, TBX20, APOA2, ALDH1A1, AHSG, SLC22A7, GATA3, TECRL, HOXB5, LIPC, MMP1, FGG, HOXB6, GUCY1A1, SLC2A5, GSTA2, AKR1D1, HOXB2, NPNT, SLC39A5, GBP4, CD93, HGF, SMLR1, GNRH2, SCRG1, HAPLN1, APOC3, CCN4, REN, SLPI, HBG2, TF, TAL1, WNT7A, GATA6, APOH, SULT2A1, PCK1, PLEK, RBP4, MEP1A, NEUROD1, EGFLAM, HOXD4, NEUROG2, NFE2L3, S100A14, PLA2G12B, TNNI1, ANXA8L1, HOXC8, SERPINA1, PEAR1, GAL, TFEC, MLC1, GBP2, DLX5, PF4, OLR1, ACKR3, RNASE1, APOB, UGT2B11, DIPK2B, HOXA10, LRRN4, PITX2, F2, BNC1, LHX2, PPBP, HOXA13, TUBB1, SLC5A12, FGB, ABI3BP, ADH4, COL6A3, G0S2, HOXB9, UBA7, MYL4, APOA4, PECAM1, LRRC19, IGF2, IGFBP3, PRDM6, TMEM88, ZYX, TBX4, FMOD, FAM107A, CSF3R, CCDC68, HOXB3, ATP10A, SULT1E1

Column: Table_8.xlsx-UCSD_vs_ES-Supplemental_Table_8_Differentially_expressed_genes_between_hBSOs_and_hESCs_in_RNA-seq_analysis
Caption: differentiation of the hBSOs, we identified DEGs (Figure 5A) between the hBSOs and hESCs (**Supplementary Table S8**)  Click here for additional data file
Genes (214): LGI1, ZEB2, SLC45A2, ZFP42, MEIS2, ARMC3, STMN4, MUSK, L1TD1, A2M, GPNMB, GREB1L, SAMD11, ENKUR, GLIS3, PRSS56, NSG2, POU5F1, BMP5, CAPSL, TSHZ1, CHL1, CFAP54, CHST4, DIO3, GDF5, GDF7, LMX1B, PIRT, ISL1, SLC16A6, BARHL2, ADCYAP1, SEZ6L, ZIC4, KLKB1, CRIPTO3, NANOGP8, ZSCAN10, CDK15, PRDM16, ERBB4, VRTN, TCIM, HMGCLL1, TH, ASIC4, DCN, KLRG2, ASCL1, CLXN, VWA3B, CFAP126, SEMA3C, P2RX3, AMER2, NEUROD4, KCNJ13, CRYAB, TYRP1, GDF10, MAP1LC3C, CFAP47, NRN1, LUM, RPE65, EMX2, PTGDS, CDC20B, NANOG, SLITRK6, GRIA2, SAMD5, WNT1, WNT3A, LHX9, CFAP206, IDO1, SCGN, PAX6, LMX1A, MAB21L1, DCT, SLC4A5, MS4A6A, RARB, RSPO1, TTR, CPED1, MYH7, MAB21L2, ZNF503, NR2F1, INSM1, MSX1, EMP1, FAM216B, AKAP6, RXRG, SCG2, CNTNAP2, ZIC1, CELF6, ASPA, PGM5, ITGA8, HES4, ELAVL4, CAPN3, TRH, MMRN1, CCNO, HSF4, PAPPA2, TFAP2B, ESM1, CFI, FOXC1, TFAP2A, DLK1, ALX4, DRC1, DACH1, SCARA5, BARHL1, AP1M2, DNMT3B, MLANA, TYR, ABCB5, EBF1, NTRK2, EN2, WNT4, CFAP52, EBF3, EBF2, LIN28A, TRIM67, TPPP3, PAX3, SST, MEOX1, NKX1-2, COL3A1, GDF3, MYT1L, HES3, FAM81B, FLT1, POU5F1B, HOATZ, TBX2, TBX3, PRDM14, PDZRN4, MSX2, POU4F1, TEKT1, MAP3K19, CFAP61, PODXL, RSPO3, MGP, TNFRSF8, RTL1, GASK1B, NR2F2, RFX4, LRP1B, PRRX1, FEZF2, DMRTA2, RPH3A, STMN2, CLUL1, LIX1, ISLR2, PALMD, SPAG6, SV2C, RTN4RL1, TERT, PTPRC, IGFBP5, POU3F3, OC90, TRIML2, CRYBG1, EN1, SOX6, NDST4, EDAR, DRGX, APELA, ISL2, MYO16, WLS, CNPY1, LAD1, AQP1, LCK, PRPH, PDE7B, CDCP1, DDC, CDH18, CRIPTO, PDE10A, CABP7, VSNL1, TSHR, LRRTM2, WNT10B

Column: Table_10.xlsx-Sheet1-Supplemental_Table_10_Differentially_expressed_genes_selective_in_hBSOs_in_RNA-seq_analysis
Caption: (Supplementary Table S9). We detected 91 DEGs that were selectively regulated in the hBSOs (**Supplementary Table S10**)  Click here for additional data file
Genes (77): MUSK, MS4A6A, CFAP54, MAP3K19, TYR, RPH3A, KCNJ13, SPAG6, VSNL1, SLC45A2, CRYAB, TYRP1, ENKUR, SCARA5, EN1, ZFP42, CDCP1, ARMC3, CLUL1, SV2C, LMX1B, PRSS56, CFAP47, CNPY1, FAM216B, GDF5, CDH18, SLC16A6, CFI, ASIC4, MEOX1, TEKT1, LGI1, CRYBG1, SLC4A5, CFAP61, OC90, MLANA, PODXL, CCNO, EN2, CAPN3, EMP1, CDK15, FLT1, MYH7, SCGN, PALMD, MAP1LC3C, LAD1, FAM81B, TSHR, GPNMB, PDE7B, CFAP126, LIN28A, DIO3, ABCB5, VWA3B, CFAP52, AP1M2, CAPSL, WNT3A, NKX1-2, CFAP206, ASPA, TRIML2, CLXN, WNT10B, EDAR, PTPRC, PDE10A, APELA, RPE65, HOATZ, PTGDS, RTL1

Column: Table_1.xlsx-Sheet1-Supplemental_Table_1_Antibodies_used_for_immunohistochemical_staining
Caption: serum + 0.3% Triton X-100 in Tris-buffered saline (TBS) and incubated with primary antibodies (**Supplementary Table S1**)  Click here for additional data file
Genes (6): GBX2, SOX9, OTX2, SOX2, DBH, TH

Column: Table_9.xlsx-Lancaster_vs_ES-Supplemental_Table_9_Differentially_expressed_genes_between_hCOs_and_hESCs_in_RNA-seq_analysis
Caption: between the hBSOs and hESCs (Supplementary Table S8) and between the hCOs and hESCs (**Supplementary Table S9**)  Click here for additional data file
Genes (514): POU3F3, NSG2, TRH, LRRC7, RNASE1, VRTN, PLXNA2, PRPH, GLB1L3, KCTD16, POU5F1B, TECRL, SLC7A4, ADH4, ZNF536, MAB21L1, TF, SEZ6L, TGFB2, TNFRSF8, PPBP, MFAP4, GRM7, CDH19, TPPP3, DCC, INSM1, FUT5, FOXC1, USP44, SKOR2, ISLR2, RALYL, AQP1, DLX5, S100A14, GDF7, NANOGP8, LYST, GREM2, PTPRH, GDF10, ITIH2, MYT1L, ACOXL, HOXC6, TAL1, ZYX, ESM1, POU4F1, DDC, LUM, PAX6, KANK4, HOPX, TXNIP, AKAP6, AKR1D1, CNMD, F2, NR2F2, SERPINC1, GSTA1, BAHCC1, THBD, TFAP2B, HOXB5, NANOG, LRP1B, UBA7, TH, RFX4, PLG, RBP2, NEUROD1, ARX, C1orf94, MATCAP2, GATA2, CHRM2, ASCL1, ACVRL1, PUS7L, SERPINA1, IGFBP5, PRDM12, APOB, GSTA2, APOLD1, KLRG2, USP9Y, TTR, PITX1, GASK1B, CHORDC1, SLC17A6, FGG, COL22A1, SLC39A5, TUBB1, GUCY1A1, NEUROD6, UGT2B11, BNC1, HAPLN1, YPEL4, AGTR1, RTN4RL1, HOXA9, HPD, CCDC33, GABRB1, ENPP2, ANXA8L1, FYB2, VTN, SLIT3, ARID5B, EPHA5, CABP7, AHSG, ANGPT2, BRINP3, PRDM16, GALNT5, AHNAK, PLVAP, RAI1, COL3A1, CSNK2B, PLAGL1, SLC2A5, LOXL4, CAMK2A, WNT11, SCRG1, MAB21L2, ERVMER34-1, ZFHX3, CYSLTR2, ALDH1A1, PF4, PKHD1L1, BARHL2, BMP5, IGF1, SULT1E1, HMGCLL1, TFAP2A, TRIM67, GRIN3A, UNCX, SLC40A1, AMER2, WLS, COL6A6, PLCL1, HNF4A, FABP1, CXCL5, FIBIN, ADCYAP1, KRT16, FILIP1L, SCG2, AFP, MAPT, C13orf42, PITX2, GPM6A, RGS4, SLPI, CD300E, DACH1, ADAMTS18, MPO, APOH, CRIPTO, DCLK2, EMX2, HAND1, NEUROG1, DLK1, TBX20, MSX1, IPO4, SAMD5, ESAM, FEZF2, PGM5, METTL24, ISL2, WNT4, RARB, ANXA1, TMEM132C, HOXB3, HLA-A, MTTP, HOXB2, APOA2, GPR176, PDZRN4, CSF3R, MMP1, TCIM, ADGRG1, SIX1, SNAI2, CDC20B, FAP, CNTNAP2, FGA, GREB1L, MPPED1, BCO2, STMN4, HOXA11, TERT, TNFRSF11A, CNTFR, STMN2, SLC38A4, RXRG, SOX17, POSTN, ANXA8, EOMES, PAPPA2, CBLN2, LRRN4, ANKFN1, TFEC, NR2F1, ZFPM2, UNC13C, F2RL2, GBP2, HOXC4, SCN3A, ADAMTS9, AMBN, COL6A3, GATA6, MEIS2, GLIS3, CHCHD10, CDH10, AATF, IGFBP3, EBF1, DIPK2B, NTRK2, HOXB7, MDGA1, CYP26B1, PRDM14, DCX, EPHA3, TMEM88, CRHBP, SAMD11, CNTN6, TNFSF11, EGFLAM, CPED1, RSPO3, CELF6, DDR2, ST18, TBX3, ISL1, ASXL3, PCK1, FGF9, RAB27B, IGF2, RSPO2, PEAR1, RGS13, CCN4, MECOM, CLIP4, CRB1, TMEM132E, TBX4, MSX2, RIMBP2, CDX2, DKK2, SULT2A1, MLC1, TCF21, SMPDL3B, KRT24, MMRN1, TNRC18, CXCL6, KLHDC1, SERPIND1, IDO1, LIPC, TSHZ2, VCAM1, HOXA10, NFE2L3, WNT7B, HHLA1, SLITRK6, KCNJ9, ERBB4, PHACTR3, MGP, HSF4, NDST3, FOXG1, RSPO1, SLCO2B1, LCK, HOXC5, RPS4Y1, PIRT, POLR3G, CDH12, OLR1, LEF1, TSHZ1, INPP4B, PLEK, KLB, ADGRG3, ADGRD1, FMO1, KLKB1, NDST4, DCN, DCT, FMOD, BARHL1, HOXD4, DRC1, DPF3, GAL, ZEB2, HOXB9, ZBTB16, EBF4, ATP10A, ZNF804A, LIX1, OSR1, CREB5, LHX2, ZNF540, SGCG, SLC16A3, ZIC1, ZNF467, SVEP1, TBX2, SEMG1, EBF2, MYO16, ANKRD1, MEIS1, CNTNAP4, POU3F2, ABI3BP, LRRTM2, FNDC7, TKTL1, ZSCAN10, ADAM12, C1QTNF7, EXD3, SEMA3C, MVP, PRDM6, HSPB7, RHOJ, DMRTA2, NHLH1, NEUROD4, ALB, DSCAML1, SOX6, MMP25, ABCA8, ALX4, TBR1, FETUB, ITGA8, HOXA13, HAND2, HOXC8, FGB, SERPINE3, SIX3, ZIC4, ZFHX4, P2RX3, IHH, LRP2, DNAH2, SLC22A7, GRIA2, ALPK2, NETO1, CUBN, RBP4, INS-IGF2, IFI44L, CCDC68, FAM107A, LHX9, ADGRF5, NRN1, TNFRSF19, SHOX2, EBF3, CELF3, HOXB8, C20orf203, ATP6V0D2, L1TD1, MEP1A, NPR3, HES4, CDH20, APOC3, NPNT, C11orf96, ID4, GATA5, SLIT1, PRRX1, HSD17B2, PSD2, PLA2G12B, HMGCS2, ZEB1, FLRT2, SST, PECAM1, LRRC19, TLX3, WNT1, NR2E1, GATA3, GGT5, ACKR3, AGT, NEUROG2, G0S2, HOXB4, NDRG1, CR2, GJB1, MBNL2, TWIST1, TNNI1, APOA1, CNGB1, LURAP1L, GBP4, MYL4, KLHDC7A, PNPLA5, B3GALT2, A2M, CD93, REN, WNT7A, SMLR1, HOXB6, AKR1B10, AKR1C2, PTH1R, APOA4, ACSL5, ZNF503, CHL1, FRZB, RELN, POU5F1, PAPPA, ELAVL3, HBG2, PDE1A, FLRT3, DMRT3, HBE1, SLC5A12, SLC30A4, KIAA1755, COL15A1, ZBTB20, LMX1A, DNMT3B, CUZD1, FOXP2, GNRH2, FOXF1, SOX1, PAX3, DLX1, SI, LHX5, CRIPTO3, A1CF, HGF, CNTN5, DRGX, ELAVL4

Column: fnins-14-00538.nxml--Symbol
Caption: proteins, we identified genes found to be enriched in brainstem, cerebellum, or basal ganglia (**Table 1**)  Differentially expressed genes specific for brain in mass spectrometric analysis (FDR < 0.05)DSG2PRPHKRT8KRT18PRSS8CFAP44JARID2HIST3H2BBHELLSZIC2MAB21L1PCP4
Genes (12): PRSS8, PRPH, HELLS, KRT8, ZIC2, KRT18, H2BC26, MAB21L1, DSG2, PCP4, CFAP44, JARID2

Column: Table_7.xlsx-UCSD_vs_Lancaster-Supplemental_Table_7_Differentially_expressed_genes_between_hBSOs_and_hCOs_in_RNA-seq_analysis
Caption: such as EN1, EN2, TYR, and TH, whose expression was stronger than in hCOs (**Supplementary Table S7**)  Click here for additional data file
Genes (1272): TMEM232, TPPP3, AVPR1A, CRISPLD2, COBLL1, FMO5, TAC3, SIK1, TTLL10, GJB1, TH, KIF6, CACFD1, AKAP5, AKR1B15, SERTM1, ARMC3, ZNF474, FOXF1, FUT9, DCT, ITGB3, IL6R, FAM124B, JDP2, SERPINE3, SMTN, CYP27B1, THSD1, UTS2B, PLA1A, TNNI1, BCO1, LRRC2, GBP3, DNAAF1, GZMK, SAMD3, SOST, MAT1A, PRSS56, SLC26A3, ANPEP, LPA, ADGRF5, TRIM63, IFIH1, DDX3Y, NPY5R, RAB37, ADGRG2, FAM81B, SGCG, TMEM119, P2RX1, ITPK1, SINHCAF, C2orf72, UPK3B, CIBAR2, CLEC14A, A1CF, LHFPL6, LANCL3, ARHGEF39, CDHR3, MYRIP, VWDE, CFAP95, ENO3, VTN, DNAH9, RAD51, ASPG, MYH7, ADGRG6, UTY, LAMC2, MEOX1, DSG4, BNIPL, TBR1, NUSAP1, ERVH48-1, GATA5, TLR4, RGS9, SVEP1, TPH1, LAMA2, BDNF, FRMD3, CAVIN1, GDF5, PRH1-TAS2R14, MPO, RUFY1, ANKRD37, TNFSF15, BNC1, C8orf34, RNF128, PUS7L, SLCO1B3, ITGA1, PLA2G12B, INTS3, ITGB6, ENO4, ANKRD1, GRIA2, MS4A8, OR2C3, EMX1, EPHA6, PIF1, CFAP184, ZGRF1, COL12A1, VWCE, CSF3R, SULT2A1, HEY2, PLAT, SOX17, LENG8, NANOS3, SERPIND1, KCNJ2, SLC34A2, NANOGP8, HOXB4, TEKT4, THBD, VSTM2L, ZNF90, MYL4, EOMES, EMCN, DSC3, SPACA9, C1orf210, RHAG, HOPX, SPATA31C1, ALOX15, CIMAP3, ACSM1, PROZ, OR51E1, MORN5, CLDN1, TMEM235, ARHGAP22, C1orf87, CFAP97D2, DYNLT4, ALKAL2, SCARA5, WNT3A, CYP1A1, WNT6, TCN1, FRZB, EMP1, EFHC2, LMNTD1, SLC7A2, DAW1, SUCNR1, CTSV, PLSCR4, CFAP65, FBXO17, IGFBP5, CRIP1, GRHL3, GABRG3, PIP5K1B, SI, LAPTM5, SHISA9, PRR18, ESPL1, LOXL4, CPSF1, APOL6, SPATA31C2, LRRC43, WDR64, VSNL1, MND1, F2, HAL, MDGA2, CHRNB1, CFI, FGF10, RBFOX1, ITLN2, TNFRSF11A, TMEM37, DRC2, DLEC1, FGFBP3, MITF, FZD10, MME, CFAP107, BMAL2, MT1G, DTHD1, CD34, PRXL2B, PTGFR, SOX14, NXPE4, APOC3, LHX2, HOXB8, CLIC3, ITIH1, SLC39A5, CYP2B6, ZNF560, DIO2, GNRH2, APELA, ICAM1, HMX1, DIAPH3, TRPC5, GLIS3, TICRR, GSTA2, ATP6V1C2, PLEKHB1, MCTP2, SLC7A8, SOX18, PKP3, PLLP, GPRC5C, ETV1, TTR, HOXB1, PPP1R42, ECEL1, HPN, PCARE, KRT16, SST, DAPP1, PKHD1, NEK10, VRTN, SLN, DNAH5, HGF, ZIC1, GATA3, PTPRN2, SLC16A6, HP, UGT2B4, LGI3, IQCH, KIF5C, DRC10, PLAU, FOLR1, IL17RD, GBA3, ETV3L, CCDC60, CNKSR1, RESP18, MAK, GPR101, ITGB2, PTCH1, ZNF732, SGCD, SLC17A8, UTS2R, PRDM6, HOXA4, ALPG, RIBC1, SMLR1, IL5RA, EGFLAM, PSME1, SH3RF2, PAX5, PRRT4, NRAP, LSS, LYVE1, CDKN2B, ZNF385B, TBX4, LPCAT1, SLC39A2, CCDC39, SPR, LOC102724652, BSX, OPRM1, GFUS, IGFBP3, SLC24A4, STOML3, LUM, GSG1L, MEIOB, VIL1, AHNAK, ODAM, FOXA2, CDKN2C, CDH5, SLC6A15, FSHR, NTNG2, PECAM1, MAFB, SLC5A12, PKP2, KDF1, AQP1, RCSD1, C5AR1, STAB1, LGR6, ARG1, HNF1A, CDK15, HPX, PLEK, RHBG, TBX20, STMND1, SPARCL1, C10orf105, HLA-E, GFI1B, AMBN, POLR3E, ALDH1A3, SLC2A5, STK32A, TMIGD3, HYDIN, CD93, CREG2, FMN1, CDC45, TMEM72, FOXL2NB, CAPSL, IGSF11, CFAP73, SLC47A1, SNCB, STK32B, CPNE9, CD244, CRTAC1, CST1, OPRK1, MT1E, TGFBR3, NEK11, ASMTL, TROAP, G0S2, TF, KCTD8, SGPP2, ANXA8L1, CLDN16, HDC, CAT, MICOS10-NBL1, PALMD, C2orf81, TECRL, QPCT, ASCL1, NEUROD1, IQGAP3, IPO4, LRRC9, SLC5A10, NECTIN4, C3orf80, NLRC5, GRPR, LMCD1, LRRC53, PITX2, CDH18, INS-IGF2, PPBP, TUBB1, PLA2G2A, DPYS, AURKB, CFAP126, LAD1, CES1, CCDC169, KCNJ16, LGALS2, SMIM24, PRPF31, CLUL1, CLIC6, AMN, PDZRN4, HBE1, LRRC32, AP1M2, TYR, DLX5, AK7, CFAP90, ACP3, ADAMTS1, TYRP1, PRPH, DNAI2, EXTL1, PAPPA, COL8A2, SPON1, PCK1, NALCN, GABRP, RPRM, SERPINA11, DLX6, ACSM3, ANXA3, TNFRSF14, SH2D3A, SLC7A7, MRC1, RUMY1, FABP6, CFAP45, GIMAP1, LOC105371932, COL1A1, GABRG1, FLOT1, HAVCR1, ROBO4, LRAT, IL13RA2, TAL2, GJA5, SOCS1, CDCA7, CCDC81, CHMP4A, PRELP, ABCC9, FAM221B, MS4A10, KYNU, C1QL4, SEMA3E, IRX3, SYTL3, CIMIP2B, HOXB3, FLT1, NBL1, CRPPA, FGA, SLC51A, TBCD, TBC1D7, TBX5, CARNS1, RHOH, NPR1, MIXL1, A2M, CORO7-PAM16, FBXO4, ATP8A2, PTGER4, SOAT2, RNASE1, COL16A1, TYW3, CDK7, ABI3BP, GCSAML, NRGN, BAAT, CDC42EP5, TLX1, ICAM2, SEMA3G, HOXB7, MPZ, TTC29, ASGR2, CNTNAP2, RAB25, DNAH12, EBLN2, ADCY10, DRC3, COL11A2, KLHL6, APOD, EPSTI1, FERMT3, RD3, GNGT1, SHISA3, HHIP, S100A16, KREMEN1, PINX1, GATA6, MFAP4, C5orf63, MB, MCHR1, KRT19, RNF187, NEB, FGF17, GP1BA, C3orf85, RIPOR3, LCAT, CSF2RB, LRRC71, FFAR4, ESM1, CLEC4A, HORMAD2, CRIPTO, NRG1, TMEM40, HOXC4, ABLIM2, NECAB1, NKX1-2, WNT2, NDUFS1, GPR135, ASPA, NANOG, TRPM8, ARSL, PDE4B, MBP, KRT24, MAP3K19, CIMIP1, FMOD, TMT1B, MLPH, RSPH10B, HOXD3, RAD51AP1, ABHD12B, MFAP3L, COX6B2, CDH13, APOA4, PRR29, WNT7A, LRRC19, CALB2, PTEN, SLC45A2, ACAN, TFEC, LMX1A, NEUROD6, HOXD4, RAB38, DDAH2, SPAG6, LEAP2, DGKG, RPS4Y1, FGFR4, ATAT1, ABR, TFPI2, TMPRSS13, ANGPTL3, ZG16, NDP, SLC13A4, RPS9, PRODH2, NPNT, VWA3B, FIBIN, SPAG8, HBG1, FGFR3, TEX29, GMNC, KIAA2012, NOX4, KIF2C, CNPY1, GPR158, VIPR1, DNAI7, DNAAF19, GNL1, MARCO, SERPINA4, ST14, SERPINA3, MARVELD3, EVA1A, WDR93, CCDC157, SNTN, MUC12, FAM216B, ADH4, SLC23A1, A4GALT, ASCL2, PRDM13, CFAP96, PKHD1L1, SLC6A17, ESAM, KCNK13, FRMD7, PDE4D, POU5F1, CEACAM19, JHY, IHH, MLC1, ASIC4, PRDM8, CFAP61, SEMA3C, SLC2A2, USP9Y, DRC1, CFAP74, CYP2A6, HOXA5, PMEL, CHCHD10, ZNF648, HOXA2, ACKR3, C3, MRNIP, CABLES1, COL14A1, IL11, SYN2, PRSS33, CTSF, TNFRSF11B, ZFP42, BHLHE41, CHRND, RDH10, NFE2L3, HOXB5, CPZ, FGG, NEUROG2, FADS6, SCRG1, SACK1B, EPHA5, MEP1A, PACRG, ODAD1, TMEM14C, CFAP299, COL3A1, LRP2BP, KCNMB1, CCN4, CALB1, PAEP, GNG8, MGAT4B, ZFPM2, AKR1B10, ESRP1, LAMB3, TBX18, HSPB7, FOXG1, GIMAP4, RSPH4A, DYNC1I1, DIPK2B, UNC93A, GSTA1, SLC40A1, SV2B, MCOLN2, BAG6, SPATA17, CD300E, OC90, GUCY2F, OCA2, APOB, BCAN, IGFBP7, FAM107A, MET, TNNT2, CCDC78, SLCO2B1, NAP1L4, ABCA13, RAB11FIP3, WSCD2, TTC16, AKAP19, CYP26A1, PIWIL2, GRB7, SPEF1, APOA2, HOXA11, SPINK5, RAC2, PAPSS2, ADGB, NMRAL1, ALDH1A1, GBP2, CLRN3, SFRP5, OLIG2, NR2E1, ZNF578, CORO7, APOA1, RRM2, RASSF6, FNDC10, SOX21, MMP1, HOXA9, SNCA, FERMT1, B3GNT4, FAM187A, HOXB2, FAM163B, AFP, FOXJ1, CARD11, ACP5, GDA, SCGN, GJA4, C4orf54, NAPRT, DIO3, CLCF1, SPRN, CXCL13, UBA7, PTPRC, PSAPL1, CRIPTO3, LMO7, SLC7A5, SV2C, E2F8, SFN, PLEKHD1, WDR49, LRRN4, SMN1, NXPH2, HTR7, AGXT2, PDYN, CFAP47, WNT4, MEIS1, HJURP, SCN9A, GPD1, SERPINA1, HSPB6, CFAP251, AMPD3, FTCD, DHRSX, DYNLT5, SOHLH2, HOXB9, FOXD2, HBG2, SERPINF1, UBXN10, CERKL, SAXO2, PCDHAC2, TMC8, ITGA11, RELN, OLIG1, COL13A1, CYP2W1, PLVAP, ENKUR, MAEL, ACSL5, C7, SPMIP6, ERFE, AGPAT5, LIPC, HOXB6, FGF12, WFIKKN2, C6orf141, HOXC9, RAG2, LOC102724594, ADAMTS19, C1QTNF7, TK1, TM4SF18, SLCO1B1, PAX3, VGF, DYNLRB2, POSTN, S100A14, NPR3, DNAI3, CD44, SPAG17, RGS22, SAMD15, SERPINC1, CIMAP1B, EGLN3, RUMY2, CROCC2, CFAP157, MAN1A1, EN2, WDR46, CDCP1, HOXA7, HOXC10, MASP1, MT1H, CHL1, HTR1E, SLC35F2, GRIK1, VTCN1, KLHL40, RET, RAMP3, SCRIB, LGSN, HOXC8, S100A10, ABCG2, CIMIP5, CLDN7, PF4, TLE2, KCNAB1, FABP1, BCAS1, PDPN, ATP7B, ROPN1, GUCY1A1, KNG1, LOXHD1, CCDC68, SAMSN1, DIO1, MDH1B, FMO1, PARPBP, RASL11B, NQO1, DLK1, FKBP11, MTTP, RFX6, APOC2, YJEFN3, ATAD5, TPBG, KCNJ13, PRH1, TXLNB, ERN2, TEK, CRX, HAND2, RGS6, ADM5, PDE10A, PANK4, RBP4, CFAP52, PAX8, ZC3HAV1L, FAM184B, CCNO, COL6A3, ANKRD18B, GP9, IYD, KCNJ10, GNG13, NKX2-3, ORM1, MAML1, ZSCAN10, MSR1, TEKT1, TCF21, HOXA13, TAL1, AHSG, PITX1, RSPH1, CPVL, RGS13, CA2, HLX, CFAP144, LRRC74B, XRCC2, AGTR1, MCIDAS, DNAH7, FLI1, CRYAB, ALDOB, CCDC170, HLA-A, KANK4, SLC13A5, DRGX, CDA, URAD, ZMYND10, ROPN1L, MIA2, FBL, MYL7, NEFL, SLC39A12, REN, DNAAF3, MACC1, GLI1, CFAP70, IFI27L1, CRYBG1, ONECUT2, IRF5, EFCAB12, PRR15L, CLEC12A, CFAP57, FAM181B, DNAH11, GOLGA6D, FREM1, IRF4, CD84, DDR1, VSIR, CDC20B, COL5A1, L1TD1, KIF9, ATP8B1, TRIML2, APLNR, NPAS2, NDUFS3, ACACA, MYRF, LCA5L, MKI67, DNAAF6, TRPM1, DKK1, CAVIN2, CCDC194, CFAP43, PHF1, GSX2, CLDN11, KIF20A, CDC50B, FST, DDN, WDR38, KDR, FETUB, SLC17A1, TBCE, ACTC1, ABCB5, KCNQ3, HEBP1, LCP1, NME5, CAPN3, TMEM92, HOATZ, ALB, EDAR, TJP2, CBLN1, SLC22A7, PAH, COL21A1, LYZ, MPPED1, MLANA, CACNA1S, CLXN, HOXC5, HOXC6, DNAH3, C1GALT1C1L, HOXA10, HAND1, SLCO1C1, WNT1, LOC400499, TSGA10IP, FOXH1, PROCR, KDM5D, TSNAXIP1, ANGPT1, SPATS1, RPE65, ANXA8, CORIN, ADTRP, DCN, HOXA3, NHERF1, SH3RF3, GSTA3, ITIH2, DGAT1, CA12, PODXL, BRINP3, AKAP14, AMBP, LY6H, HPSE2, TINAGL1, DHRS2, AGT, CEACAM1, SPINK1, CXCL1, BEX5, RTL1, GLYAT, MCOLN3, PAPLN, ZIC4, CHST9, CFAP141, ITIH5, ST6GALNAC2, CFAP276, DOCK8, GPNMB, CXCR4, FCRLA, CA10, GOLGA6L10, CLEC1B, OLR1, LIN28A, TNFRSF1B, CREB3L3, ANKRD66, SULT1E1, PIEZO1, AK8, IL16, ELF3, NID2, WNT2B, IRF6, ZYX, RPS17, NEUROD2, TSHR, CIMIP6, CFAP54, CKM, SLC24A5, PAX2, SRGN, FN1, ZNF396, FGF19, SLC22A3, TRIM14, ENPP1, HAPLN1, GATA4, DNAH17, DPPA2, PLCXD1, RGS18, MYCT1, SMKR1, EPCAM, MAP1LC3C, ALOX15B, ALPK2, KLB, PON1, PLA2G3, ARID3C, LRRC18, CPEB1, AMDHD1, HNF4A, DRC9, RBM24, LRRC10B, RASEF, SCGB3A2, NTNG1, CALHM5, RIBC2, SERPINA7, DRC7, ELMOD1, TMPRSS6, DKK2, F11R, CDX2, RPH3A, CFAP77, IRS4, XK, RNLS, KCNA5, C10orf90, KLK6, PRDM12, CRHBP, TNR, TEAD4, C7orf57, C11orf97, PRSS16, HTR2A, HKDC1, HTR2C, VIT, NDUFA3, IL2RB, PTGDS, GBP4, TCAF1, GPR85, UGT2B11, C8B, LGI1, PLG, GOLGA6A, C22orf23, IGF2, SIX2, TMT1A, GUCY2C, MUSK, FGB, CATIP, APOH, ZBED1, CCDC169-SOHLH2, TEX26, GAL, FANK1, CFAP206, CPLX3, LRRC46, SLPI, RBP2, GSDMB, TRPM3, ANO4, ATP10A, OTOL1, MS4A6A, EN1, HHAT, ANO9, LRRC73, NPC1L1, IL33, CFAP161, CRYZ, CASP10, OSR1, FOXD1, SIDT1, CARD16, ECSCR, THSD7B, SELP, GCK, STAB2, KIF18B, FAM110C, VSIG1, TSPYL5, WNT10B, DNAI4, PPARGC1A, INSM2, PCDHB1, TBX1, GIMAP6, TMEM88, FOXA1, PDE7B, TSPAN10, PEAR1, KRT7, MEP1B, CRB3, AKAP4, C22orf15, SLC4A5, AKR1D1, OIT3, MYO3B, LMX1B

Column: Table_5.xlsx-UCSD_vs_Lancaster-Unnamed_1
Caption: method and removed the rows containing missing values. The removed rows are shown in **Supplementary Table S5**  Click here for additional data file
Genes (249): TNC, PSAP, NPPC, CRISPLD1, CRIP1, PPP1R14C, HSD17B8, NDRG1, CTNND2, ABR, RABGAP1, SCLY, NLRP2, AAMDC, XPNPEP3, PLIN2, PPM1A, SRP19, PDGFRB, NUDT2, TTC7B, ATP6V1G2, ACAD9, NIT2, TSC22D4, NHERF2, HPX, TRH, ZFPL1, MZT1, WDR73, LAMA4, ABCD1, RABEP2, PIP4P1, COLEC12, PREPL, VIRMA, FAM114A1, SCRN2, GALC, PRSS23, NR2F1, NAPB, FKBP7, MICOS13, IRS4, IRF2BP2, PPP1R9A, KYAT1, MEIS2, TH, MAP1LC3A, SATL1, VKORC1, MARCHF5, CRYL1, SLC22A17, FLYWCH2, PYURF, POLR2I, RBKS, SLC12A6, DIAPH2, CDK6, CREG1, VAC14, C1QTNF4, S100B, HACD2, PDE1B, MTFR1L, RABL2A, DICER1, DCK, BCL2, PRR32, PHC2, THBS3, NDNF, CRYGS, HMGCL, TMEM231, CIRSR, LOXL3, EIF2B3, SULF2, COL9A1, DMD, SRSF12, CHP1, DPM3, PGP, IDUA, TUBA8, COMMD3, DLK1, GNG2, CPS1, PTPRD, CBLN1, MRM1, TMEM263, ARL2BP, ACTR1B, AGR3, PRKAA1, NPC1, COL4A6, PDE1A, PKIA, RPE65, RABGGTA, CELSR2, CD59, IFT172, COG8, PTN, RBBP9, SLIT2, PDCL3, PPP1R2, SPON1, KIF26A, THOC7, DNAH3, MAPT, MAP6, GSTA4, COL5A1, RFK, NMNAT1, UFL1, TFAP2B, SCD5, KLC2, PRRX2, LSAMP, EEFSEC, CYFIP2, TOGARAM1, TMEM126A, MIA2, GPX7, CADPS, PTTG1IP, ADGRL3, HDAC1, EPS15L1, ZC3H13, TOR2A, HS1BP3, GAMT, FBLN2, GNAO1, CLGN, SCML2, FZD7, NT5C2, CHCHD6, TNN, STX12, NPR3, SP9, MTTP, MECP2, NCK2, DNAJB12, WIPI2, ADAMTS4, CACNA2D2, SLIT1, COQ8A, DCP1A, RSPH4A, SRR, MMRN1, SEMA3C, PBX1, PRMT6, DHRS7, BPGM, FOXP4, RSAD1, LTBP1, NBAS, SPATA18, RBM42, LPL, WNT3A, DDR2, PRR3, FN1, DACH1, ITGA4, PEX16, CNTN1, CLIC6, SIAE, CENPA, TONSL, HPCAL1, NOVA1, DMAC1, TPPP, FAM135A, PPP2R5B, OAF, MEST, CNRIP1, COX7A2L, LRRC57, PURA, IFT74, ARHGDIB, PLP1, PCOLCE, CD81, COG7, PCBP4, BPHL, MGST3, AHCYL2, MOXD1, PTPRG, CRLF1, ANK2, TRAPPC8, GM2A, TM9SF4, HTRA1, BST2, NSD2, TMEM106B, CCDC91, CDK5RAP1, OSCP1, EML1, PALS1, STAB1, GDF15, EXPH5, ALDH1A2, RASSF2, GATD1, SVIL, MPZ, C11orf68, EBF3
